Source: Rummagene, which extracts columns of genes from supplementary tables. Genes are given as human symbols even where the study used another organism, and not in the table's order.

Genes (5): CD40, CD70, CD83, CD86, TNFSF9
Column: v1.xml-Table_2-Unnamed_0

Paper: PMC4405471
